Source: Rummagene, which extracts columns of genes from supplementary tables. Genes are given as human symbols even where the study used another organism, and not in the table's order.

Genes (13): HES1 SSR2 CFTR AQP1 FOXA2 SOX9 KRT19 POU5F1 AFP NOTCH1 HEY1 GAPDH NOTCH2
Column: szad079_suppl_supplementary_material.pdf-0-Gene

Paper: PMC10872666
